Paper: PMC4958458
Gene lists read by software from the paper's tables and supplementary files (Rummagene). Names were converted to human gene symbols, whatever the organism studied; row order is not kept.

Column: v1.xml-Table_IX-Gene_name
Genes (16): ANKRD11 IGF2BP2 NCOA6 FLACC1 KCNK3 DUSP22 TCF7L2 ACSS2 RCC2 SLC30A8 CDK10 CASP8 EXOC2 DYNLRB1 TYR JAZF1
